Paper: PMC11976265
Source: Rummagene, which extracts columns of genes from supplementary tables. Genes are given as human symbols even where the study used another organism, and not in the table's order.

Column: 41375_2025_2537_MOESM3_ESM.pdf-1-ABHD17B
Genes (10): AP2B1 AKIRIN1 CBFB CTNND1 CORO2B CCDC149 CACHD1 ARHGAP26 BSN ADD3

Column: 41375_2025_2537_MOESM3_ESM.pdf-1-DDX6
Genes (10): DYRK1B SELENOI FAXC DST EBF1 DNMT3A FSCN1 ERBB3 FRS2 FNDC3B

Column: 41375_2025_2537_MOESM3_ESM.pdf-1-GABARAPL1
Genes (9): KCNB1 HIPK2 KLF5 HECTD1 NEXMIF HTR2A INO80 ITGB8 GXYLT1

Column: 41375_2025_2537_MOESM3_ESM.pdf-1-LARP4
Genes (10): MAF LASP1 NAA25 MRTFB LRRC8B MYO6 NRAS MAPK4 MSI2 N4BP2L1

Column: 41375_2025_2537_MOESM3_ESM.pdf-1-PAPD5
Genes (10): SENP2 PLEKHM3 PODXL QKI PSD3 RASAL2 PLAGL2 RLIM RSF1 POGK

Column: 41375_2025_2537_MOESM3_ESM.pdf-1-SERPINE1
Genes (10): SLC16A2 SLC38A2 SMAD3 TPM3 TMEM135 TET2 ZBTB20 TSKU SLC25A25 USP46
